Source: Rummagene, which extracts columns of genes from supplementary tables. Genes are given as human symbols even where the study used another organism, and not in the table's order.

Genes (5): HTT PTCHD3 PTN TENM1 TENM2
Column: plants-09-01695.nxml--Trait
Caption: detected 20 association signals (p ≤ 1.35 × 10−6) for all traits (Figure 2; **Table 1**)  SNPs associated with the tiller number and heading traitsTNETNM1TNM2PTNPTRHDHDI

Paper: PMC7761586
